Paper: PMC4417166
Gene lists read by software from the paper's tables and supplementary files (Rummagene). Names were converted to human gene symbols, whatever the organism studied; row order is not kept.

Column: supp_gkv255_nar-03456-z-2014-File009.docx-0-K562
Caption: SUPPLEMENTARY DATA
Genes (34): ATF3, BCL3, BCLAF1, CBX2, CBX3, CEBPB, CEBPD, CTCF, CTCFL, E2F4, E2F6, EGR1, ELF1, ETS1, FOSL1, GATA1, GATA2, GTF2F1, HDAC1, HDAC2, HEY1, JUND, KDM1A, MAFK, MAX, MAZ, MEF2A, MXI1, NFYB, NR2F2, NRF1, NSD2, REST, SMARCA4

Column: supp_gkv255_nar-03456-z-2014-File009.docx-0-GM12878
Caption: SUPPLEMENTARY DATA
Genes (36): ATF2, ATF3, BATF, BCL11A, BCL3, BCLAF1, BHLHE40, CEBPB, CHD1, CHD2, CREB1, CTCF, E2F4, EBF1, EGR1, ELF1, ELK1, ETS1, EZH2, FOXM1, IRF3, IRF4, JUND, MAFK, MAX, MAZ, MEF2A, MEF2C, MTA3, MXI1, NFATC1, NFE2, NFIC, NRF1, RCOR1, REST

Column: supp_gkv255_nar-03456-z-2014-File009.docx-0-H1-hESC
Caption: SUPPLEMENTARY DATA
Genes (35): ATF3, BCL11A, BRCA1, CHD1, CHD2, CHD7, CTCF, E2F6, EGR1, EZH2, FOSL1, GTF2F1, JUND, KDM4A, KDM5B, NANOG, NRF1, PHF8, POU5F1, RAD21, REST, RFX5, RXRA, SAP30, SIN3A, SIRT6, SIX5, SP1, SP4, SRF, SUZ12, TAF1, TAF7, TBP, TCF12

Column: supp_gkv255_nar-03456-z-2014-File009.docx-0-HepG2
Caption: SUPPLEMENTARY DATA
Genes (34): ATF3, BHLHE40, BRCA1, CEBPB, CEBPD, CHD2, CREB1, CTCF, ELF1, EZH2, FOSL2, FOXA1, FOXA2, HDAC2, HEY1, HNF4A, HNF4G, IRF3, JUND, MAFF, MAX, MXI1, MYBL2, NFIC, NR2F2, RAD21, REST, RXRA, SP1, SP2, SRF, TAF1, TCF12, TEAD4

Column: supp_gkv255_nar-03456-z-2014-File009.docx-0-K562_1
Caption: SUPPLEMENTARY DATA
Genes (32): KAT2B, KDM5B, NR2C2, PHF8, PML, RAD21, REST, RFX5, RNF2, SAP30, SETDB1, SIRT6, SIX5, SP1, SP2, SPI1, SRF, STAT5A, SUZ12, TAF1, TAF7, TBL1XR1, TBP, THAP1, TRIM28, UBTF, YY1, ZBTB33, ZBTB7A, ZNF143, ZNF274, ZNF384

Column: supp_gkv255_nar-03456-z-2014-File009.docx-0-GM12878_1
Caption: SUPPLEMENTARY DATA
Genes (27): PAX5, PBX3, PML, POU2F2, RAD21, RFX5, RUNX3, RXRA, SIN3A, SIX5, SMC3, SP1, SPI1, SREBF1, SREBF2, SRF, STAT1, STAT3, TAF1, TBL1XR1, TBP, TCF12, TCF3, USF2, WRNIP1, YY1, ZBTB33
